Paper: PMC10794845
Source: Rummagene, which extracts columns of genes from supplementary tables. Genes are given as human symbols even where the study used another organism, and not in the table's order.

Column: mmc5.xlsx-S8-Unnamed_3
Genes (2241): AAK1, AARS1, ABCB1, ABCB8, ABCD2, ABCF1, ABCF2, ABCG1, ABI1, ABI3, ABLIM1, ABTB3, ACADL, ACADM, ACAP2, ACBD5, ACKR3, ACOXL, ACP5, ACRBP, ACSF3, ACSL4, ACSL5, ACSM3, ACTN1, ACTR3, ACYP2, ADAD1, ADAM19, ADAM8, ADAMTS10, ADAT3, ADCY4, ADCY7, ADD1, ADD3, ADGB, ADGRD2, ADGRG5, ADK, ADSL, ADTRP, AEN, AFF3, AFTPH, AGO2, AGR3, AGTPBP1, AIDA, AIF1, AIM2, AIP, AK5, AKAP12, AKAP13, AKAP17A, AKAP19, AKAP7, AKTIP, ALDH9A1, ALG12, ALOX12B, ALOX5, ALPK1, AMD1, AMH, AMN, AMN1, AMPH, AMZ2, ANGPTL5, ANGPTL6, ANK3, ANKFY1, ANKLE2, ANKRD12, ANKRD17, ANKRD22, ANKRD26, ANKRD28, ANKRD31, ANKRD44, ANKRD55, ANKRD7, ANKUB1, ANO10, ANTXR2, ANXA2R, ANXA4, AOAH, AP1M1, AP1M2, AP4B1, APBA2, APBB1IP, APMAP, APOBEC3A, APOBEC3B, APOBEC3F, APOBEC3G, APOBEC3H, ARAP2, ARB2A, ARF3, ARFGEF2, ARFRP1, ARHGAP15, ARHGAP17, ARHGAP25, ARHGAP26, ARHGAP30, ARHGDIB, ARHGEF1, ARHGEF11, ARHGEF18, ARHGEF3, ARHGEF39, ARHGEF6, ARID4B, ARK2N, ARL14EPL, ARL17A, ARL4C, ARL6IP6, ARMH1, ARNT, ARRB1, ARSG, ARSJ, ASB15, ASB7, ASCL2, ASGR2, ASH1L, ASMT, ASMTL, ASTL, ASXL1, ASXL2, ATAD1, ATAD2B, ATF7IP, ATG14, ATG16L1, ATG9B, ATIC, ATM, ATP10A, ATP1A3, ATP5PB, ATP5PO, ATP6V0A1, ATP6V0A2, ATP6V1G2, ATP6V1G3, ATP7A, ATP7B, ATP8A1, ATP8B4, ATP9B, ATRX, ATXN1, AUTS2, AVP, AXIN1, B3GALNT2, B3GAT2, B3GNT3, BAAT, BACH2, BANK1, BATF, BBX, BCAS4, BCL11B, BCL2, BCL2A1, BCL2L15, BCL9L, BEST3, BHLHE23, BICDL1, BICDL2, BID, BIN2, BIRC2, BIRC3, BIRC6, BLM, BOD1L1, BORCS5, BPIFB2, BPTF, BRAF, BRD1, BRD10, BRD2, BRPF3, BRWD1, BSDC1, BST1, BTAF1, BTG1, BTLA, C10orf105, C11orf21, C12orf42, C12orf60, C14orf39, C16orf54, C19orf84, C1GALT1C1L, C1QTNF6, C1orf141, C1orf162, C1orf185, C20orf204, C21orf91, C22orf42, C2CD3, C3, C3AR1, C3orf52, C8orf89, C9, C9orf78, CA5B, CA6, CABCOCO1, CABP4, CACNA1A, CACNA1I, CACNA2D4, CALHM6, CALY, CAMK1D, CAMK4, CAMKK2, CAMSAP2, CANX, CAP1, CAPSL, CARD11, CARD16, CARD19, CARD8, CARNS1, CARS1, CARS2, CASD1, CASK, CASP1, CASP10, CASP12, CASP4, CASP5, CASP8, CASR, CASS4, CBFA2T3, CBL, CBLB, CCDC102A, CCDC107, CCDC110, CCDC117, CCDC141, CCDC146, CCDC167, CCDC175, CCDC22, CCDC38, CCDC47, CCDC57, CCDC66, CCDC69, CCDC88A, CCDC88C, CCDC91, CCL3, CCL4, CCL5, CCM2, CCND3, CCNH, CCR2, CCR3, CCR4, CCR5, CCR6, CCR7, CCR8, CCR9, CD101, CD163, CD163L1, CD180, CD1A, CD1B, CD1C, CD1E, CD2, CD200R1, CD209, CD22, CD226, CD244, CD247, CD27, CD28, CD300A, CD300LF, CD38, CD3D, CD3E, CD3G, CD4, CD40LG, CD44, CD47, CD48, CD5, CD52, CD53, CD58, CD6, CD69, CD7, CD72, CD79A, CD79B, CD84, CD86, CD8A, CD8B, CD96, CDC14A, CDC20B, CDC27, CDC37, CDC42BPB, CDC42SE2, CDCP1, CDH23, CDHR2, CDK17, CDKL4, CDR2, CEACAM21, CEACAM3, CEACAM4, CEACAM6, CELA1, CEMIP2, CENPC, CEP19, CEP250, CEP295, CEP43, CEP85L, CEP97, CETP, CFAP206, CFAP210, CFAP299, CFAP36, CFAP54, CFAP77, CFAP96, CFAP97D2, CFLAR, CGAS, CHD1, CHD7, CHERP, CHFR, CHI3L2, CHMP7, CHODL, CHRM3, CHRNA6, CHRNB3, CHST11, CIB3, CKLF, CKLF-CMTM1, CLCA4, CLDND1, CLDND2, CLEC12A, CLEC12B, CLEC1A, CLEC1B, CLEC2A, CLEC2B, CLEC2D, CLEC4A, CLEC4D, CLEC4G, CLEC6A, CLEC7A, CLEC9A, CLNK, CLSTN1, CLVS1, CMPK2, CMTM1, CMTM2, CMTM3, CMTM4, CMTM7, CMTM8, CMYA5, CNIH4, CNOT1, CNOT2, CNOT4, CNOT6L, CNR2, CNTRL, COA1, COL15A1, COL18A1, COL19A1, COL24A1, COL6A5, COLQ, COMMD10, COP1, COPS4, COQ2, CORO1B, CORO2A, COX10, CPLANE1, CPLX1, CPOX, CR2, CRACDL, CRB1, CRBN, CREBRF, CRLF3, CRTAM, CRTC3, CRY1, CRYBG2, CSF2, CSGALNACT1, CSNK1A1L, CSNK1G3, CSNK2A2, CST7, CTCF, CTLA4, CTSC, CTSE, CTSS, CTU1, CUL2, CUL9, CWF19L1, CX3CR1, CXADR, CXCL16, CXCR3, CXCR4, CXCR5, CYBA, CYBB, CYFIP2, CYRIB, CYSLTR1, CYSLTR2, CYTH1, CYTH4, CYTIP, DAD1, DAPP1, DARS1, DBH, DCDC1, DCDC2, DCHS1, DCLRE1B, DCTN4, DCTPP1, DDHD1, DDIAS, DDIT4, DDX28, DDX39B, DDX4, DDX42, DDX43, DEDD2, DEF6, DENND10, DENND1B, DENND2C, DENND2D, DENND4A, DENND4C, DENND6A, DGCR8, DGKD, DGLUCY, DGUOK, DHTKD1, DHX30, DIAPH1, DIP2A, DIP2C, DIPK1A, DIS3L2, DISC1, DMRTC2, DMTF1, DMTN, DNAH6, DNAH7, DNAH8, DNAJA3, DNAJB13, DNAJB14, DNAJB6, DNAJB8, DNAJC1, DNAJC10, DNAJC3, DNAJC5B, DNAJC8, DNASE1, DNM2, DNMT1, DNTT, DOCK10, DOCK11, DOCK2, DOCK8, DOCK9, DOK6, DOP1B, DPEP2, DPEP2NB, DPEP3, DPH5, DPP4, DPY19L3, DPYD, DRC11L, DRD3, DTHD1, DTX1, DUS2, DUSP16, DUSP2, DYNLT5, DZIP3, E2F3, EARS2, EBF4, ECSCR, EDAR, EDN1, EEF2K, EEIG1, EEIG2, EFCAB8, EFHB, EFHC2, EFTUD2, EHBP1, EHMT1, EIF2AK1, EIF2D, EIF2S3B, EIF3A, EIF3G, EIF3J, EIF4E3, EIF5B, EIPR1, ELF1, ELF4, ELMO1, ELOVL4, ELOVL5, ELP1, EMB, EML4, ENPEP, ENTHD1, ENTPD1, EP300, EP400, EPB41, EPC1, EPC2, EPS15L1, EPX, ERAP1, ERAP2, ERCC6L2, ERGIC2, ERI1, ERLIN1, ERMN, ERMP1, ERN1, ERP27, ERP29, ESPN, ESYT2, ETFA, ETFB, EVI5, EVL, EXOC2, EXOC4, EXOC6, EXOC7, EYA3, EZH2, F12, F13A1, F5, FABP2, FAF2, FAM117A, FAM117B, FAM167B, FAM178B, FAM187B, FAM193A, FAM234A, FAM241A, FAM78A, FAM81A, FAM8A1, FAM9C, FANCA, FARP2, FARS2, FASLG, FAXDC2, FBLN5, FBLN7, FBRSL1, FBXO10, FBXO4, FBXW10B, FBXW7, FCER1A, FCER2, FCGBP, FCGR2B, FCGR3A, FCHO1, FCHSD2, FCMR, FCRL2, FCRL3, FDFT1, FERMT3, FFAR2, FGB, FGD2, FGD3, FGF14, FGF17, FGFR1OP2, FGL2, FGR, FHIT, FHL2, FHL5, FKBP5, FLG2, FLI1, FLNA, FLT4, FN1, FNBP1, FNDC11, FOCAD, FOSL2, FOXJ2, FOXN3, FOXO4, FOXP1, FOXP3, FRYL, FUT8, FYB1, FYCO1, GAB3, GABRB1, GAK, GALC, GALM, GALNT6, GALNT9, GAPT, GARIN3, GARRE1, GATA2, GATD3, GBP1, GBP3, GBP4, GBP5, GBP7, GCH1, GCM1, GCN1, GCNA, GCNT4, GCNT7, GCSAM, GFI1, GGA3, GGNBP2, GGT1, GHRL, GIMAP1, GIMAP1-GIMAP5, GIMAP2, GIMAP4, GIMAP5, GIMAP6, GIMAP7, GIMAP8, GIT2, GJB7, GJE1, GLB1, GLCCI1, GLG1, GLMN, GM2A, GMDS, GMEB2, GMFG, GMPS, GNA15, GNG2, GNGT2, GNL1, GNPDA1, GOLGA3, GPA33, GPATCH2, GPBP1, GPC2, GPCPD1, GPR132, GPR141, GPR149, GPR15, GPR150, GPR152, GPR160, GPR171, GPR174, GPR18, GPR183, GPR19, GPR25, GPR34, GPR35, GPR55, GPR65, GPR68, GPR82, GPR87, GPRIN3, GRAMD1A, GRAP, GRAP2, GRID2IP, GRIN1, GRM5, GRM8, GRSF1, GSAP, GSK3B, GSTK1, GTF3C1, GTPBP8, GUCY2C, GYS2, GZMA, GZMK, H1-4, H2BC21, H2BC5, H3-5, H4C4, HACE1, HACL1, HADH, HAVCR1, HAVCR2, HBS1L, HDAC1, HEATR9, HECA, HECTD1, HECW2, HELB, HEMGN, HEMK1, HEMK2, HENMT1, HERC1, HGSNAT, HIF1A, HIPK1, HIPK2, HIVEP1, HIVEP2, HLA-DMA, HLA-DMB, HLA-DQA1, HLA-E, HLA-F, HMGB1, HMGXB4, HNRNPA1L2, HNRNPC, HNRNPL, HNRNPM, HORMAD1, HORMAD2, HOXB3, HOXB4, HPCAL1, HPSE, HPSE2, HRH2, HS2ST1, HSF2, HSH2D, HTR4, HTT, HVCN1, HYDIN, ICA1, ICAM2, ICOS, IFI16, IFI44, IFI44L, IFITM5, IFNA1, IFNA13, IFNA6, IFNAR1, IFNAR2, IFNG, IFNL2, IFNL3, IFNL4, IFT140, IFT38, IFT57, IFTAP, IGLL5, IGSF6, IKZF1, IKZF2, IKZF3, IL10, IL10RA, IL10RB, IL12RB1, IL16, IL17C, IL17RA, IL17REL, IL18R1, IL18RAP, IL19, IL2, IL21, IL21R, IL22RA2, IL23R, IL26, IL27RA, IL2RA, IL2RB, IL3, IL32, IL36G, IL4I1, IL4R, IL6R, IL7R, ILDR1, IMMP2L, INAVA, INPP4B, INPP5D, INSIG1, INSL3, INTS15, INTS6L, INTS8, IPCEF1, IPO7, IQCB1, IQGAP2, IQGAP3, IQUB, IRAG2, IRAK2, IRAK3, IRF4, IRF5, IRF8, ISG20, IST1, ITGA4, ITGA6, ITGAE, ITGAL, ITGAX, ITGB2, ITGB7, ITK, ITLN1, ITM2B, ITPKA, ITPR1, ITSN2, JAK3, JAML, JCHAIN, JMJD1C, JMY, JPH3, JSRP1, KASH5, KAT6A, KBTBD3, KCNA2, KCNA3, KCNA6, KCNQ1, KCTD16, KDM4C, KDM6A, KDM7A, KIAA1671, KIF11, KIF1C, KIF2A, KIF6, KIFAP3, KLF12, KLF13, KLF3, KLHDC4, KLHDC7B, KLHL2, KLHL22, KLHL5, KLHL6, KLRB1, KLRC2, KLRC3, KLRC4, KLRC4-KLRK1, KLRD1, KLRF1, KLRF2, KLRG1, KLRK1, KMO, KMT2C, KNDC1, KPNA5, KPNB1, KRR1, KRT1, KRT2, KRT71, KRT72, KRT73, KRT74, KRT77, KRTAP11-1, KRTAP4-11, KRTAP4-12, KRTAP5-1, KRTAP5-2, KRTAP5-4, KRTAP5-5, KYNU, L3MBTL3, LACTB2, LAIR1, LAIR2, LAMA3, LAMTOR4, LARP1, LAT, LAX1, LBH, LBR, LCK, LCLAT1, LCP1, LCP2, LCT, LDLRAD4, LEF1, LEKR1, LEMD3, LEPROTL1, LETM2, LGR6, LILRA4, LILRA5, LILRB2, LIM2, LIME1, LIMK2, LIN54, LINGO3, LINS1, LIPM, LMNB1, LMTK2, LNPEP, LOC105370092, LOC105371932, LOC105373091, LOC105374341, LOC105375012, LOC107983983, LOC107986837, LOC107986860, LOC112267968, LPAR5, LPCAT1, LPIN1, LPIN2, LPO, LPXN, LRBA, LRFN3, LRIF1, LRRC26, LRRC31, LRRC37A2, LRRC63, LRRC8C, LRRC9, LRRD1, LRRIQ4, LSP1, LSR, LST1, LTA, LTA4H, LTB, LTBP3, LTK, LY6H, LY86, LY9, LYPD4, LYPD6B, LYRM7, LYST, LZTFL1, M6PR, MAD1L1, MAEA, MAEL, MAF, MAGT1, MAL, MALT1, MAML2, MAN1A2, MAN1B1, MAN1C1, MAN2A1, MANBA, MAP2K1, MAP2K2, MAP2K5, MAP3K5, MAP4K3, MAPDA, MAPK14, MARCKSL1, MAST3, MAST4, MATK, MAU2, MBD5, MBNL1, MBOAT1, MBOAT4, MCC, MCEMP1, MCM3, MCM3AP, MCM6, MCM8, MCM9, MCOLN2, MCTP2, MCUB, MDFIC, MDM4, MDN1, MED11, MED12, MED12L, MED15, MED16, MED7, MEGF11, MEI1, MEMO1, MEP1B, METTL4, METTL9, MFSD11, MFSD6, MGA, MGAT4A, MGAT5, MGRN1, MIA3, MIB2, MICAL3, MICU2, MIER1, MIGA2, MKNK1, MLC1, MLLT3, MMP13, MMP23B, MMP25, MMP27, MMP8, MMP9, MMRN1, MND1, MNDA, MNX1, MOB3A, MORC1, MORC2, MORN3, MPHOSPH9, MPO, MPP7, MPRIP, MPZL2, MPZL3, MROH9, MRPL1, MRPL17, MRPS5, MRTFA, MS4A1, MS4A12, MS4A4E, MS4A6A, MSH3, MSN, MTA3, MTERF4, MTF1, MTHFD1, MTO1, MTOR, MTPN, MTRF1, MTRFR, MUC8, MYB, MYBL1, MYBL2, MYBPC1, MYH9, MYL4, MYO19, MYO1A, MYO1F, MYO5B, MYO9B, MYOM2, N4BP2, NAA15, NAA16, NAA25, NAA38, NANS, NAPSA, NAT9, NBPF14, NBPF6, NCAN, NCAPH, NCK1, NCK2, NCLN, NCOA1, NCOA2, NCR2, NCR3, NDC80, NDFIP1, NDRG3, NDUFA12, NDUFA5, NDUFAF6, NDUFV2, NEB, NECAP1, NEDD9, NEIL3, NEK4, NEK7, NELL2, NEMP1, NEMP2, NFATC1, NFATC2, NFATC3, NFKB1, NFKBIL1, NFRKB, NHERF1, NHSL2, NINJ2, NIPAL1, NIPAL3, NIPBL, NKG7, NLE1, NLRC5, NLRP3, NLRP6, NMBR, NMT2, NOC4L, NOD2, NOL4L, NOL7, NOP10, NOS3, NOSIP, NPAT, NPC1, NPM2, NR2C1, NR3C1, NR3C2, NR5A1, NRROS, NSD1, NSD3, NSMCE1, NSUN3, NTRK1, NTSR1, NUCB2, NUDT5, NUP107, NUP153, NUP160, NUP210, NUP43, NUP62, NUP85, NUP98, NUTM1, NXPE3, OAZ1, OCM, OFD1, OLR1, OPN5, OPRL1, OPRM1, OR10A5, OR10A7, OR10G2, OR10K1, OR10K2, OR10R2, OR10T2, OR2AG1, OR2AG2, OR2AP1, OR2F1, OR2F2, OR2J2, OR4D1, OR4D2, OR4E1, OR52N1, OR56B4, OR6A2, OR6C1, OR6C2, OR6C3, OR6C6, OR6C65, OR6C68, OR6C70, OR6C74, OR6C75, OR6C76, OR6K2, OR6K3, OR6N1, OR6Y1, OR9K2, OR9Q1, ORAI1, ORAI2, OSBPL3, OSBPL8, OSM, OSTF1, OTUD5, OTULINL, OVCH1, OXNAD1, OXR1, OXT, P2RX4, P2RY10, P2RY11, P2RY13, P2RY14, P2RY8, PACS1, PAG1, PALLD, PAN3, PAQR8, PARD3B, PARL, PARP15, PARP8, PARVG, PASK, PATJ, PATL2, PAX5, PAX7, PBX4, PCBP1, PCBP3, PCED1B, PCGF5, PCID2, PCM1, PCNT, PCNX1, PCSK5, PDCD1, PDCD10, PDCD11, PDCD6IP, PDE11A, PDE3B, PDE4A, PDE4D, PDE4DIP, PDE6H, PDE7A, PDK3, PDPK1, PDSS1, PEAK3, PER3, PFKFB4, PFN3, PGAP1, PGCKA1, PGGHG, PGLYRP2, PGM2L1, PHC1, PHC3, PHF12, PHF19, PHF20, PHF20L1, PHIP, PHOSPHO1, PHRF1, PHTF1, PHTF2, PI4KA, PIGK, PIGL, PIGN, PIGR, PIGX, PIK3AP1, PIK3C2B, PIK3CA, PIK3CD, PIK3CG, PIK3R5, PIK3R6, PILRB, PIM1, PIP4K2A, PIP5K1B, PITPNC1, PKHD1L1, PKN1, PLA2G15, PLAAT2, PLAAT3, PLAAT4, PLAC8, PLCG2, PLCL1, PLCL2, PLCXD2, PLEK, PLEKHA1, PLEKHG5, PLEKHH2, PLGRKT, PLXNC1, PMEPA1, PNO1, POFUT1, POFUT2, POLB, POLE, POLI, POLR1E, POLR3E, POM121C, POU2F2, PPAN, PPAN-P2RY11, PPFIA1, PPHLN1, PPIAL4G, PPIG, PPIL4, PPM1E, PPM1G, PPM1M, PPME1, PPP1R16B, PPP1R42, PPP2R5C, PPP3CA, PPP3CC, PPP3R1, PPP4R3B, PPP6C, PPP6R2, PPTC7, PRDM2, PREX1, PRF1, PRG4, PRKACB, PRKACG, PRKAR1B, PRKCA, PRKCB, PRKCH, PRKCI, PRKCQ, PRKCZ, PRKRIP1, PRKX, PRM3, PRMT2, PRMT7, PRORP, PROX2, PROZ, PRPF40A, PRPF6, PRPSAP2, PRR29, PRR5L, PRRC2A, PRRT1B, PSD4, PSIP1, PSMA1, PSMC4, PSMC6, PSMD13, PSPC1, PSTPIP1, PSTPIP2, PTAR1, PTBP3, PTDSS1, PTGDR, PTGER2, PTGER4, PTGES3, PTH2, PTK2B, PTPN12, PTPN2, PTPN22, PTPN4, PTPN7, PTPRA, PTPRC, PTPRCAP, PTPRK, PTPRO, PTTG2, PUDP, PURG, PUS10, PVALB, PVRIG, PXYLP1, PYHIN1, PYROXD1, QPRT, QRFPR, QTGAL, R3HDM4, RAB11A, RAB19, RAB27A, RAB29, RAB30, RAB37, RAB8A, RABAC1, RABEPK, RABGAP1L, RAC1, RAC2, RAD51, RAD51B, RAF1, RAG2, RALGAPA1, RANBP2, RANBP3L, RANBP9, RAP1A, RAP1B, RAP1GAP2, RAPGEF1, RAPGEF6, RASA1, RASA2, RASA3, RASAL1, RASAL3, RASGEF1A, RASGRF2, RASGRP1, RASSF3, RASSF5, RB1, RBCK1, RBFOX3, RBL1, RBL2, RBM17, RBM26, RBM33, RC3H2, RCAN3, RCBTB1, RCN3, RCSD1, REC114, RECQL, REDIC1, REEP5, RELCH, RERG, RESF1, RETN, RFESD, RFFL, RFTN1, RFX3, RGCC, RGL4, RGS1, RGS10, RGS11, RGS18, RGS6, RGSL1, RHBDD1, RHEX, RHOA, RHOH, RHPN1, RICTOR, RIF1, RILPL2, RIMS1, RIN3, RINL, RIPK3, RIPOR1, RIPOR2, RLF, RLN1, RLN2, RLN3, RMC1, RMND1, RMND5A, RMP64, RNF111, RNF125, RNF138, RNF14, RNF144A, RNF149, RNF157, RNF166, RNLS, ROCK1, RORA, ROS1, RPA1, RPA2, RPAP1, RPAP2, RPGRIP1, RPS19, RPS6KA2, RPS6KA3, RPS6KA5, RPS6KB2, RPTOR, RRP12, RSAD2, RSPH3, RSPO1, RTF1, RTF2, RTKN2, RUFY3, RUNX1, RUNX2, RUNX3, RXFP1, RYR1, S100A9, S100B, S100Z, S1PR1, S1PR4, SAE1, SAG, SAMD3, SAMD7, SAMHD1, SAMSN1, SARDH, SASH3, SATB1, SBF1, SBK1, SBNO1, SCAF4, SCAMP4, SCEL, SCIMP, SCLT1, SCML4, SCN1A, SCYL1, SDF4, SDHA, SDK1, SEC11A, SEC22C, SEC23A, SEC24B, SEC24C, SEC31A, SEC61A2, SEC62, SECTM1, SELE, SELL, SELP, SEMA4D, SENP7, SEPHS1, SEPHS2, SERINC5, SERPINB10, SERPINB9, SERPINI1, SERTAD2, SESN1, SESN3, SETD2, SETX, SF3A2, SFMBT1, SFMBT2, SFXN1, SGK1, SGPP1, SGSM3, SH2D1A, SH2D3A, SH3BP5, SH3KBP1, SHISA8, SHISAL2A, SHLD1, SIDT1, SIGLEC10, SIGLEC7, SIGLEC8, SIGLEC9, SIK3, SIN3A, SIPA1L1, SIRPB1, SIRPG, SIRT2, SIT1, SKAP1, SLA, SLA2, SLAMF1, SLAMF6, SLAMF7, SLC12A5, SLC12A6, SLC14A2, SLC16A10, SLC16A6, SLC16A7, SLC17A9, SLC18A2, SLC18B1, SLC19A1, SLC22A10, SLC22A24, SLC22A25, SLC22A3, SLC22A5, SLC25A19, SLC25A20, SLC25A26, SLC25A28, SLC25A38, SLC26A8, SLC2A4RG, SLC30A7, SLC30A8, SLC34A1, SLC35E1, SLC35G3, SLC37A3, SLC38A1, SLC38A12, SLC39A10, SLC39A8, SLC44A5, SLC4A10, SLC52A1, SLC5A5, SLC6A16, SLC7A6, SLC7A6OS, SLC9A3, SLC9A8, SLC9A9, SLC9C1, SLC9D1, SLCO4C1, SLFN11, SLFN12L, SLFN13, SLFN14, SLFN5, SLX9, SMAP1, SMARCA4, SMARCE1, SMCHD1, SMG1, SMG6, SMG7, SMIM33, SMIM35, SMPD3, SMPDL3B, SNAI3, SNAP29, SNAPC1, SNED1, SNRK, SNRNP200, SNRNP35, SNTB1, SNUPN, SNX10, SNX20, SNX29, SNX6, SNX9, SOCS1, SON, SORL1, SOS1, SOX18, SOX30, SP100, SP110, SP140, SP140L, SP4, SPACA1, SPAG6, SPATA1, SPATA13, SPATA17, SPATA22, SPATA6L, SPEF2, SPEN, SPG11, SPG7, SPINK8, SPMIP7, SPN, SPNS1, SPRR2B, SPRR2E, SPTA1, SPTSSB, SPTY2D1, SRD5A2, SREBF2, SRGN, SRP19, SRPK2, SSB, SSBP2, SSH2, SSTR3, ST3GAL1, ST3GAL5, ST6GAL1, ST6GALNAC3, ST8SIA4, ST8SIA6, STAG1, STAG2, STAG3, STAP1, STARD3NL, STARD6, STARD7, STAT4, STAT5B, STIM1, STIM2, STING1, STK10, STK17A, STK17B, STK26, STK4, STRADA, STRBP, STT3B, STX11, STXBP2, STYK1, STYX, STYXL1, SUB1, SUCLG2, SUCNR1, SUCO, SULT1B1, SUN5, SUPT20H, SUPT3H, SUPV3L1, SUSD3, SUSD4, SV2B, SV2C, SVOPL, SYCP1, SYNE1, SYNRG, SYT16, SYT8, SYT9, SYTL2, SYTL3, TAB2, TAF3, TAFA1, TAFA2, TAGAP, TANK, TAOK3, TAPBPL, TARBP1, TAS2R39, TAS2R40, TAS2R9, TASOR, TASOR2, TATDN2, TBC1D1, TBC1D14, TBC1D20, TBC1D31, TBC1D32, TBC1D5, TBKBP1, TBX21, TBXAS1, TC2N, TCEA2, TCF20, TCF3, TCF7, TCTN1, TDRD1, TDRD12, TDRD3, TDRD6, TEC, TENM1, TENT2, TENT5C, TESC, TESPA1, TEX13D, TFF1, TFRC, TG, TGFBR2, THEMIS, THEMIS2, THOC3, TIAM1, TIFA, TIGIT, TIMD4, TIPIN, TK2, TKTL1, TKTL2, TLK1, TLR1, TLR10, TLR6, TM4SF5, TM7SF3, TM9SF2, TMEM116, TMEM121B, TMEM123, TMEM131L, TMEM134, TMEM154, TMEM156, TMEM163, TMEM187, TMEM196, TMEM201, TMEM202, TMEM207, TMEM217, TMEM232, TMEM272, TMEM41B, TMEM45B, TMEM60, TMEM65, TMEM71, TMF1, TMIGD3, TMPPE, TMPRSS3, TMPRSS6, TMSB10, TMSB4X, TNF, TNFAIP8, TNFRSF10A, TNFRSF10B, TNFRSF10C, TNFRSF18, TNFRSF1B, TNFRSF25, TNFRSF4, TNFRSF8, TNFRSF9, TNFSF10, TNFSF13B, TNFSF14, TNFSF8, TNIK, TNIP3, TNNI2, TNP2, TNPO3, TNRC18, TNRC6B, TNRC6C, TOM1, TOP1MT, TOP3A, TOX, TOX2, TPD52, TPK1, TPM4, TPR, TPRG1, TRABD2A, TRAF1, TRAF3, TRAF5, TRANK1, TRAPPC10, TRAPPC3L, TRAPPC5, TRAPPC9, TRAT1, TREML2, TRERF1, TRGC1, TRIM14, TRIM24, TRIM33, TRIM36, TRIM40, TRIM69, TRIP11, TRIP12, TRIP4, TRMO, TRMT2A, TRPC3, TRPM2, TRPM6, TSC1, TSLIG2, TSPAN32, TSPOAP1, TSTD3P, TTC28, TTC38, TTC39B, TTC39C, TTC9, TTF1, TTF2, TTLL10, TTLL8, TUBGCP2, TUT4, TUT7, TXK, TXLNB, UBA3, UBAC2, UBAP2L, UBASH3A, UBASH3B, UBE2D2, UBE2F, UBE2L3, UBOX5, UBR2, UBR4, UBR5, UBXN11, UCK1, UCP2, UCP3, UGT1A10, UGT1A7, UGT1A8, UGT1A9, UIMC1, ULK2, ULK4, UMAD1, UNC45B, UNC79, UPF2, URI1, USP15, USP16, USP20, USP34, USP36, USP40, USP45, USP9Y, USPL1, UTP3, UTP6, UTRN, UTS2, UTY, UXS1, VAMP1, VANGL2, VAV1, VAV3, VCF1, VCL, VCPIP1, VCPKMT, VDAC1, VENTX, VIPR1, VNN1, VNN2, VOPP1, VPS13C, VPS26C, VPS33A, VPS45, VPS54, VRK1, VSIG1, VSIG4, VSIR, WASHC3, WDR19, WDR26, WDR37, WDR64, WDR7, WDR82, WDR88, WNK1, WNT10A, WNT6, WWC3, WWOX, XBP1, XCL2, XKR6, XPNPEP2, XPO1, XPO6, XPO7, XRCC1, XYLB, YARS1, YES1, YME1L1, ZAP70, ZBED2, ZBED4, ZBP1, ZBTB2, ZBTB20, ZBTB25, ZBTB35, ZBTB7A, ZC3H11D, ZC3H12D, ZC3H18, ZC3H7A, ZC3H8, ZC3HAV1, ZDHHC18, ZDHHC20, ZDHHC9, ZFC3H1, ZFP2, ZFP57, ZFP91, ZFPM1, ZFR2, ZFY, ZFYVE28, ZG16, ZGPAT, ZMYM4, ZNF217, ZNF276, ZNF280D, ZNF318, ZNF367, ZNF407, ZNF487, ZNF541, ZNF592, ZNF595, ZNF609, ZNF627, ZNF652, ZNF683, ZNF784, ZNF80, ZNF800, ZNF821, ZNF831, ZNF865, ZNFX1, ZNRF2, ZNRF3, ZPBP, ZPBP2, ZSCAN10, ZSCAN29
